Paper: PMC11667186
Gene lists read by software from the paper's tables and supplementary files (Rummagene). Names were converted to human gene symbols, whatever the organism studied; row order is not kept.

Column: mmc1.pdf-4-Material
Genes (27): KRT1, KRT10, KRT14, KRT15, KRT16, KRT17, KRT18, KRT19, KRT20, KRT23, KRT24, KRT25, KRT26, KRT27, KRT3, KRT31, KRT32, KRT34, KRT36, KRT37, KRT38, KRT39, KRT4, KRT40, KRT5, KRT7, KRT9
